Source: Rummagene, which extracts columns of genes from supplementary tables. Genes are given as human symbols even where the study used another organism, and not in the table's order.

Genes (18): SLC5A12, TRPM3, UTS2, MEOX2, GULP1, GLS2, ETV3, CAPN13, PPP1R3A, AGFG2, FBXL18, TFAP2B, CELF5, HMGA2, SORBS2, SERPINB13, KANK3, RUNX1T1
Column: 12967_2022_3381_MOESM2_ESM.docx-0-symbol
Caption: Additional file 2: Table S1. Top 20 upregulated overlapping DEGs in GSE6054 and GSE6088

Genes (19): CASP2, FAM184B, RBMS3, LRRN4, FGFR2, HELZ2, METTL6, ZNF311, FAM107A, CLEC7A, PVR, GRIK2, ANKRD18A, EPHA2, FCAR, MYO10, SRC, ANLN, ARHGEF28
Column: 12967_2022_3381_MOESM2_ESM.docx-1-symbol
Caption: Additional file 2: Table S1. Top 20 upregulated overlapping DEGs in GSE6054 and GSE6088

Paper: PMC9118763
